Paper: PMC8549569
Gene lists read by software from the paper's tables and supplementary files (Rummagene). Names were converted to human gene symbols, whatever the organism studied; row order is not kept.

Column: v1.xml-Table_1-UniProt_ID
Genes (14): P2RX4, ITGB5, SLC4A7, F3, CD83, PTPRK, CD33, ADAM28, PTPRF, FCGRT, TFRC, IFNGR1, ABCC1, ITGAL
